Paper: PMC11824892
Source: Rummagene, which extracts columns of genes from supplementary tables. Genes are given as human symbols even where the study used another organism, and not in the table's order.

Column: INS-32-42-s002.xlsx-S8-Gene_name; INS-32-42-s002.xlsx-S9-Gene_name
Genes (10): ALDH3A1, FDPS, FNTB, HMGCR, HMGCS1, ICMT, MVK, PCYOX1, PMVK, ZMPSTE24
